Paper: PMC10928077
Source: Rummagene, which extracts columns of genes from supplementary tables. Genes are given as human symbols even where the study used another organism, and not in the table's order.

Column: 41467_2024_46503_MOESM1_ESM.pdf-9-Unnamed_0
Genes (12): RPS13, RPS15, RPS16, RPS17, RPS18, RPS19, RPS20, RPS21, RPS23, RPS24, RPS25, RPS26
